Paper: PMC4159824
Source: Rummagene, which extracts columns of genes from supplementary tables. Genes are given as human symbols even where the study used another organism, and not in the table's order.

Column: ijms-15-13768.pdf-0-Oncogenic_RTK_Examples
Genes (23): ALK AXL DDR1 DDR2 EPHA1 EPHA2 EPHA3 EPHA4 EPHA5 EPHB1 EPHB2 EPHB3 EPHB4 FGFR1 FGFR2 FGFR3 FLT3 IGF1R IGF2R INSR INSRR KIT LTK

Column: ijms-15-13768.pdf-1-Oncogenic_RTK_Examples
Genes (13): MERTK MET MUSK PDGFRA PDGFRB RET ROR1 ROR2 ROS1 RYK TEK TIE1 TYRO3
